Paper: PMC7967393
Source: Rummagene, which extracts columns of genes from supplementary tables. Genes are given as human symbols even where the study used another organism, and not in the table's order.

Column: ijerph-18-02580.nxml--Unnamed_0
Caption: is constructed to represent the zero-order relations among all of the nine variables (see **Table 1**)  Pooled zero-order correlation matrixPBARPBENPBCINTPSEVPSUSCTACSLIT
Genes (5): INTU, PCYT1A, TNFRSF10C, DLAT, CS
